Source: Rummagene, which extracts columns of genes from supplementary tables. Genes are given as human symbols even where the study used another organism, and not in the table's order.

Genes (15): CD82 CTSK CXCR4 DENR EPHB2 FAT1 FLT4 KISS1 KISS1R MMP9 NF2 NME4 NR4A3 SMAD4 TP53
Column: 1757-2215-7-23.nxml--Cancer_pathway
Caption: In the Tumor Metastasis Array, **2**  Fold change in gene expression comparing CsA treated B76 cells with or without 10 ng/ml ITCell adhesionFAT1Cell cyclusNF2Cell cyclus and transcription factorTP53Cell cyclus or cell proliferationCell growth and proliferationDENRKISS1RFLT4CXCR4EPHB2InvasionMMP9OtherCD82CTSKNME4KISS1Transcription factorSMAD4NR4A3

Paper: PMC3931919
